Paper: PMC11446985
Gene lists read by software from the paper's tables and supplementary files (Rummagene). Names were converted to human gene symbols, whatever the organism studied; row order is not kept.

Column: 415_2024_12642_MOESM3_ESM.docx-0-Unnamed_0
Genes (6): CD19, CD22, CD38, IL6R, SDC1, TNFRSF17
